Source: Rummagene, which extracts columns of genes from supplementary tables. Genes are given as human symbols even where the study used another organism, and not in the table's order.

Genes (12): TOP2A, ABCC1, SOCS2, DCTD, CD34, CBR1, ACTB, SPINK2, ADGRG1, DNMT3B, GAPDH, MPO
Column: 41698_2024_643_MOESM1_ESM.pdf-2-Unnamed_0

Paper: PMC11294346
